Paper: PMC9845265
Gene lists read by software from the paper's tables and supplementary files (Rummagene). Names were converted to human gene symbols, whatever the organism studied; row order is not kept.

Column: Table2.XLSX-sheet1-GeneSymbol
Caption: Click here for additional data file
Genes (230): TCOF1 ETFA ATP5PB CAMK2D ABR NPNT TRAPPC3 CAND1 ARF6 LRBA NRDC ACSL3 CBX5 ITFG1 UBA2 SARS1 BZW1 RPL18A RPS19 RPL4 KIF22 RPS8 HMGB3 MYL9 HDGFL2 ENO2 H4C1 NPEPPS QNG1 CLIC4 WARS1 HERC4 FGF2 RPA3 APOA1 RALY EIF3D LUC7L3 DDT HDDC2 CTSZ NOP2 DRAP1 CAMSAP3 IFIT3 MTFR1 CHRAC1 PELO DHCR24 CUL5 TPI1 BAZ1B APOC3 SRSF1 CLEC11A SSRP1 TRA2B PRPSAP2 ATP2B1 NME1 RPS9 NCLN DUSP3 RPL10 CYRIB TNFAIP2 HNRNPC RFC1 GLG1 SRSF2 VPS28 MTHFD2 MSH6 RPS16 FUOM NUCKS1 BLVRB GET4 SRRM1 DKC1 PFDN4 TPM1 RPL24 CANX SLC25A35 FKBP1A CAVIN1 S100A11 HSPD1 PGLS DEK RPL14 DDX60 RASAL1 CAMSAP2 DNM1 RPL35 HMGA1 IFIT2 FLII TRIM25 H1-5 PHB1 BCCIP RPL29 EMD RPL22 DNM2 ANP32E PTGES3 SDHA U2AF1 HSP90B1 RNPEP ATP1B3 PDCD5 RSL1D1 BABAM2 FN1 RPL8 RANBP3 PSAP RBM39 PPME1 NDUFS8 EIF5 RIF1 HMGB1 CYC1 AP3B1 RPLP1 RPF2 PSMA5 SRSF5 ANP32B TRRAP ISYNA1 WBP11 GSTP1 PGM3 ACP1 RCC2 SDC4 HARS2 COTL1 RPN1 RPS6 TBC1D9B BZW2 SUMO2 PARP14 KRT1 PITPNM1 YTHDC1 RPS4X SPARC HDGF AGRN IMMT ARHGAP1 RPL13 MT-ATP6 SOD2 NAMPT MKI67 TGFB2 SLC25A40 HBA1 NEK9 SHMT2 VIM GLS TOX4 OAS3 KRT9 CCN1 BAX AP1B1 CPNE2 RPL18 HSPA9 RCN2 PTMS TUBGCP2 TXN NAP1L1 LIPA CUL2 CYB5B NPM1 GMFB HMGA2 PSME1 RPL7 ABCF1 ALDH18A1 EIF2B5 SRSF7 RPS13 OAT SRSF3 ARHGEF2 UBTF HSPA5 NUDT16L1 SET TOR1AIP1 RPL7A ZNF687 DCAF8 NUCB1 RRP9 RPL34 RPS10 ISG15 HP1BP3 CTSA CROT SLC16A3 RPL13A KRT10 NUCLEOLIN TMEM245 RPS24 IFI16 NCKIPSD FNBP1L PPIG ALG2 BCLAF1
